Source: Rummagene, which extracts columns of genes from supplementary tables. Genes are given as human symbols even where the study used another organism, and not in the table's order.

Genes (59): TCF7, FZD3, RUVBL1, DKK1, WNT4, AXIN2, GSK3B, WNT7B, FZD4, SFRP1, EP300, PORCN, AXIN1, DVL2, WNT6, FBXW4, LEF1, BTRC, RHOU, GSK3A, NKD1, WNT7A, PYGO1, CTBP1, CTNNBIP1, PITX2, WNT2, WNT9A, CTNNB1, TLE1, CCND2, MAPK8, VANGL2, CXXC4, LRP5, WNT3, DAAM1, CSNK1A1, FZD8, FZD6, CSNK2A1, CCN4, TCF7L1, TLE5, FRZB, DAB2, FZD5, FZD1, DIXDC1, NLK, DVL1, WNT5A, WNT2B, CCND1, NFATC1, MMP7, APC, MYC, FOSL1
Column: 1471-2407-13-585-S7.xlsx-Sheet1-WNT_pathway_genes_with_found_to_be_differentially_expressed_in_DSRCT_compared_to_normal_fibroblast_controls
Caption: down-regulated in the five tumors compared to fibroblast controls (Figure 6A and Additional file **7**)  Additional file 7: Table S4Wnt-pathway genes with differential expression in five DSRCT samples compared to human fibroblast control  Click here for file

Genes (6): CPN1, DMKN, CRYM, SLC6A4, SERPING1, SBSN
Column: 1471-2407-13-585-S5.xlsx-eGFPvsEWSWT1-TargetID
Caption: gene expression profiles compared to each other, and also compared to eGFP controls (Figure **5**)  Additional file 5: Table S2Differentially expressed genes in primary wild type MEFs expressing EWS/WT1-KTS or EWS/WT1 + KTS compared to eGFP controls  Click here for file

Genes (36): SBSN, VAMP5, IGFBP4, MLF1, CPN1, GAD1, C1S, SERPING1, ASCL1, SYNJ2, CBLN1, KRTDAP, PCDH17, HS3ST3B1, TAC1, CRYM, RAX, IVL, B3GNT3, JAK2, CLDN11, HP, SERAC1, SLC6A4, PDE10A, IQSEC3, SP5, PLXNA2, CDH6, MATN4, ASIC3, SLPI, SLC6A12, WNK4, DMKN, DRP2
Column: 1471-2407-13-585-S5.xlsx-eGFPvsEWSWT1-KTS-TargetID

Genes (90): PCSK6, POPDC3, EPHB1, CSN3, SEMA4F, ARAP3, NIPAL2, CALN1, KCNK5, WHRN, TSPAN32, POPDC1, ALOX5AP, ICAM2, CSDC2, NTRK2, CAMK2N1, ICAM1, CELA1, CPN1, FADS2, ELFN1, MRAS, SEZ6L, RAPGEF5, RASD2, GRIK1, SEMA4A, MSX1, TGFBI, DMKN, ODAD1, LYG1, CITED4, PDLIM3, STAC, CALB2, CPNE6, CXCL1, MEGF11, PRG4, C1QTNF1, EFHD1, SBSN, ANO2, KIT, SLC6A4, ZCCHC12, SERPING1, GUCA2B, LGALS7, CXADR, SSTR2, ADORA1, LCE3B, IL11, NFE2L3, SGK3, EDARADD, CPZ, CIB2, HCAR1, PLP1, CPM, TEKT1, CDA, SLURP1, SLC6A3, COL23A1, TMEM51, G0S2, EMILIN2, SLC11A1, LCE3C, KLK14, STC1, EPGN, VSTM2B, HOMER2, TMEM35A, CXCR4, MYO18B, AP3M2, PCBP3, WNT7B, GLDN, CRYM, PCDH8, ITGB4, RBP7
Column: 1471-2407-13-585-S5.xlsx-eGFPvsEWSWT1_KTS-TargetID

Genes (120): SEMA4A, CDH6, LYG1, NTRK2, EDARADD, CELA1, IL11, MEGF11, CITED4, POPDC3, CPZ, CSDC2, VSTM2B, C1S, PCDH17, MATN4, CXADR, SERPING1, CPN1, G0S2, RAPGEF5, CXCR4, B3GNT3, CSN3, CALB2, PRG4, RAX, JAK2, LCE3C, LGALS7, DMKN, PLXNA2, SEMA4F, EFHD1, LCE3B, SLC6A4, EMILIN2, TSPAN32, IQSEC3, CIB2, SYNJ2, ITGB4, DRP2, SLC11A1, MYO18B, SERAC1, PCSK6, CPM, PCBP3, RBP7, EPGN, MSX1, PDE10A, VAMP5, STC1, NIPAL2, POPDC1, CPNE6, ADORA1, COL23A1, CRYM, SP5, ICAM2, ASCL1, NFE2L3, RASD2, IGFBP4, KLK14, TEKT1, SSTR2, TAC1, WNT7B, FADS2, PLP1, ICAM1, ANO2, IVL, SBSN, SGK3, ODAD1, CDA, ASIC3, PCDH8, TMEM51, C1QTNF1, SEZ6L, ARAP3, ALOX5AP, KRTDAP, MLF1, SLC6A12, GRIK1, GLDN, SLC6A3, GAD1, SLPI, HP, WHRN, TGFBI, TMEM35A, ELFN1, KCNK5, HCAR1, GUCA2B, SLURP1, AP3M2, ZCCHC12, HS3ST3B1, CXCL1, KIT, WNK4, HOMER2, CAMK2N1, CALN1, CLDN11, CBLN1, PDLIM3, STAC, EPHB1, MRAS
Column: 1471-2407-13-585-S5.xlsx-All-eGFP_vs_EWS_WT1

Paper: PMC4029184
